Paper: PMC8146845
Gene lists read by software from the paper's tables and supplementary files (Rummagene). Names were converted to human gene symbols, whatever the organism studied; row order is not kept.

Column: antioxidants-10-00678.nxml--Localization
Caption: phospholipases with the focus on group VI intracellular calcium-independent phospholipases A2 is shown in **Table 1**  Overview of selected intracellular calcium-independent phospholipases A2 (patatin-like phospholipase domain-containing proteins, PNPLA), calcium-dependent cytosolic phospholipases A2 (cPLA2s), and low-molecular-weight secreted phospholipases A2 (sPLA2s)Gene NamePNPLA2PNPLA3PNPLA4PNPLA6, PNPLA7PNPLA8PNPLA9PLA2G4PLA2G4FPLA2G1, PLA2G2, PLA2G3, PLA2G5, PLA2G10, PLA2G12
Genes (7): PLA2G4A, PLA2G4F, PLA2G6, PNPLA2, PNPLA3, PNPLA4, PNPLA8
